Gene lists read by software from the paper's tables and supplementary files (Rummagene). Names were converted to human gene symbols, whatever the organism studied; row order is not kept.

Genes (11): SIRT6, HDAC5, KAT8, KAT6B, TMPRSS11D, HDAC1, SIRT1, HDAC3, HDAC4, HDAC9, HDAC2
Column: 41392_2022_Article_1078.nxml--Unnamed_0
Caption: In addition to HATs, HDACs are also key regulators in neurogenesis (Figs. **3**)  Role of histone methyltransferases (HMTs) and histone demethylases (HDMs) during neurogenesisMLL1SETD1ASETD5EZH2SETDB1DOT1LPRMT6LSD1LSD1 + 8aKDM5BKDM5CKDM6BPHF2

Genes (12): EZH2, KDM1A, KDM6B, KDM5B, SETD5, DOT1L, KMT2A, SETD1A, PHF2, KDM5C, PRMT6, SETDB1
Column: 41392_2022_Article_1078.nxml--Enzyme

Paper: PMC9259618
